Paper: PMC6104013
Gene lists read by software from the paper's tables and supplementary files (Rummagene). Names were converted to human gene symbols, whatever the organism studied; row order is not kept.

Column: 13045_2018_Article_648.nxml--Target
Caption: to the metabolic abnormalities of cancer cells, thereby promoting carcinogenesis and tumor progression (Table **1**)  LncRNAs deregulated in cancer through targeting the signals of metabolismHIF1AC-MYCARP53MTORMTOR/STAT3PI3/AKTPTENAKTLKB1AMPK
Genes (7): HIF1A STK11 TP53 MTOR PTEN AKT1 AR
